Paper: PMC10802603 (part 1 of 2)
Source: Rummagene, which extracts columns of genes from supplementary tables. Genes are given as human symbols even where the study used another organism, and not in the table's order.

Column: media-3.pdf-0-Unnamed_12
Genes (7): LIG1, LIG3, MRC1, MSH2, MSH3, MSH6, XRCC1

Column: media-7.xlsx-ChromatinTurboID-Gene
Genes (1859): A2ML1, AAAS, AAK1, AARS1, AARS2, AASS, AATF, ABCD3, ABCF2, ABHD10, ABHD11, ABLIM1, ACAA2, ACACA, ACAD10, ACAD9, ACADM, ACADVL, ACAT1, ACIN1, ACO2, ACOT1, ACOT9, ACP1, ACSF2, ACSF3, ACTA1, ACTB, ACTBL2, ACTC1, ACTL6A, ACTN1, ACTN2, ACTN3, ACTN4, ACTR2, ACTR3, ACTR8, ADAR, ADD1, ADD3, ADNP, ADNP2, ADPRS, AFAP1, AFDN, AFF1, AFF4, AFG3L2, AFTPH, AGFG1, AHCTF1, AHDC1, AHNAK, AHNAK2, AIMP1, AIMP2, AK3, AK4, AKAP17A, AKAP8, AKAP8L, ALAS1, ALB, ALDH18A1, ALDH1B1, ALDH1L2, ALDH2, ALDH4A1, ALDH6A1, ALDH7A1, ALDOA, ALOX12B, ALYREF, AMBRA1, AMOTL1, ANKRD11, ANKRD12, ANLN, ANP32E, ANXA1, ANXA2, AP1B1, AP2A1, AP2A2, AP2B1, AP2M1, APOD, APOOL, AQR, ARFGAP1, ARG1, ARGLU1, ARHGAP11A, ARHGAP21, ARHGEF17, ARHGEF2, ARHGEF40, ARID1A, ARID1B, ARID2, ARID4A, ARID5B, ARMCX1, ARPC1B, ARPC2, ARPC4, ASAP1, ASCC3, ASH1L, ASNS, ATAD2, ATAD2B, ATAD3A, ATAD3B, ATAD3C, ATAD5, ATN1, ATP1A1, ATP2A2, ATP5F1A, ATP5F1B, ATP5F1C, ATP5MF-PTCD1, ATP5PB, ATP5PO, ATP6V0D1, ATP6V1A, ATP6V1B2, ATP6V1D, ATPAF1, AURKB, AURKC, AUTS2, AZGP1, BACC1, BAG2, BAG3, BAG6, BANF1, BAP1, BAZ1A, BAZ1B, BAZ2A, BAZ2B, BBX, BCAS2, BCKDHA, BCLAF1, BCOR, BCORL1, BDH1, BEGAIN, BEND3, BLM, BMP2K, BMS1, BNC2, BOP1, BPTF, BRAT1, BRCA1, BRCA2, BRCC3, BRD1, BRD2, BRD4, BRD7, BRIP1, BRIX1, BRPF1, BRPF3, BRWD1, BUD13, BUD31, BYSL, C1QBP, C1orf35, CAD, CALML5, CAPZA1, CAPZA2, CAPZB, CASP14, CAV1, CAVIN1, CBFB, CBLL1, CBX1, CBX2, CBX3, CBX5, CBX8, CCAR1, CCAR2, CCDC102A, CCDC12, CCN1, CCNT1, CCT2, CCT3, CCT4, CCT5, CCT6A, CCT6B, CCT7, CCT8, CD2AP, CD2BP2, CDC40, CDC5L, CDC73, CDCA2, CDCA5, CDCA8, CDK11B, CDK12, CDK2, CDK4, CDK5RAP1, CDK6, CDK9, CDKAL1, CDKN2AIP, CDSN, CEBPB, CEBPZ, CELF1, CENPB, CENPC, CENPF, CENPH, CENPI, CENPP, CENPT, CENPV, CENPVL3, CEP131, CEP152, CEP170, CEP350, CETN2, CFL1, CGN, CHAF1A, CHAMP1, CHCHD3, CHD1, CHD2, CHD3, CHD4, CHD5, CHD6, CHD7, CHD8, CHD9, CHERP, CHMP2A, CHMP2B, CHMP4B, CHTF18, CIC, CKAP2L, CKAP4, CLINT1, CLK1, CLK2, CLK3, CLPB, CLPX, CLSPN, CLTC, CMSS1, CNDP2, CNOT1, CNOT12, CNOT3, CNOT8, CNP, COIL, COL1A1, COL1A2, COPA, COQ5, COQ6, COQ8B, CORO1B, CORO1C, CORO2A, CORO7, COX5A, COX5B, CPA4, CPS1, CPSF1, CPSF2, CPSF3, CPSF4, CPSF6, CPSF7, CREBBP, CRNKL1, CRYAB, CS, CSNK1A1, CSNK1D, CSNK2A1, CSNK2A2, CSTA, CSTF1, CSTF2, CSTF2T, CTBP1, CTBP2, CTNNA1, CTNNB1, CTNND1, CTR9, CTSD, CTTN, CUX1, CWC15, CWC22, CWC25, CWF19L2, CYB5R3, CYLD, DAB2, DAP3, DARS1, DARS2, DBN1, DCAF13, DCD, DCLRE1A, DDB1, DDOST, DDX1, DDX10, DDX17, DDX18, DDX20, DDX21, DDX23, DDX24, DDX27, DDX28, DDX31, DDX39A, DDX39B, DDX3X, DDX41, DDX42, DDX46, DDX47, DDX5, DDX50, DDX52, DDX54, DDX56, DDX6, DECR1, DENND2B, DES, DGLUCY, DHCR7, DHRS2, DHRS4, DHX15, DHX16, DHX30, DHX33, DHX35, DHX37, DHX38, DHX8, DHX9, DIDO1, DIMT1, DIS3, DKC1, DLAT, DLD, DLG5, DLST, DMAC2, DMAC2L, DMAP1, DNAJA3, DNAJB6, DNAJC11, DNAJC13, DNAJC9, DNMT1, DNTTIP1, DNTTIP2, DOCK7, DOHH, DROSHA, DSC1, DSC3, DSG1, DSP, DST, DUSP11, DYNLL2, E2F6, EAF1, EARS2, EBNA1BP2, ECH1, ECHDC1, ECHDC3, ECHS1, ECI1, ECSIT, EDC3, EEF1A1, EEF1A2, EEF1D, EEF1G, EEF2, EFHD2, EFTUD2, EHMT1, EHMT2, EID2, EIF2AK2, EIF2S1, EIF2S2, EIF2S3, EIF3A, EIF3C, EIF3D, EIF3E, EIF3F, EIF3I, EIF3L, EIF4A1, EIF4A2, EIF4A3, EIF4B, EIF4G1, EIF4G2, EIF4G3, ELAC2, ELAVL1, ELF2, ELFN1, ELL, ELP3, EMD, EMSY, ENO1, ENO3, EP300, EP400, EPB41L2, EPB41L3, EPC1, EPC2, EPPK1, EPRS1, EPS15L1, ERAL1, ERBIN, ERC1, ERCC3, ERLIN1, ERLIN2, ESCO2, ESF1, ESS2, ETFA, ETFB, ETHE1, EXOSC10, EXOSC9, EZHIP, EZR, FAHD2A, FAM120A, FANCI, FARS2, FARSB, FASTKD1, FASTKD2, FASTKD4, FASTKD5, FAU, FBL, FBXL18, FDXR, FECH, FEN1, FHL2, FIP1L1, FLAD1, FLG, FLG2, FLII, FLNA, FLNB, FLNC, FLOT1, FLOT2, FLYWCH1, FNBP4, FOXK1, FOXK2, FOXM1, FOXP1, FOXP4, FOXRED1, FTO, FTSJ3, FUBP1, FUBP3, FUS, FXR1, FYTTD1, G3BP1, GAPDH, GAR1, GATAD2A, GATAD2B, GATB, GCC2, GFAP, GFM1, GFM2, GIGYF2, GLOD4, GLRX5, GLS, GLUD1, GLYR1, GMPS, GNAI1, GNAI2, GNAI3, GNAO1, GNAS, GNB1, GNB2, GNL2, GNL3, GNL3L, GOT2, GPATCH1, GPATCH4, GPATCH8, GPT2, GPX1, GRHPR, GRPEL1, GRSF1, GSDMA, GSE1, GSTK1, GTF2H3, GTF2I, GTF3C1, GTF3C3, GTF3C5, GTPBP10, GTPBP3, GTPBP4, GTPBP6, GTPBP8, GUF1, H1-0, H1-1, H1-10, H1-2, H1-4, H1-5, H1-6, H2AC18, H2AC21, H2AC6, H2AX, H2AZ1, H2BC11, H2BC12, H2BC26, H3-7, H3C1, H4C1, HACD3, HADH, HADHA, HADHB, HAGH, HARS1, HARS2, HBB, HCFC1, HCFC2, HDAC1, HDAC2, HDHD5, HDLBP, HEATR1, HELLS, HELZ, HEMK1, HIBCH, HIVEP1, HJURP, HMGCL, HNRNPA0, HNRNPA1, HNRNPA2B1, HNRNPA3, HNRNPAB, HNRNPC, HNRNPCL1, HNRNPD, HNRNPDL, HNRNPF, HNRNPH1, HNRNPH2, HNRNPH3, HNRNPK, HNRNPL, HNRNPM, HNRNPR, HNRNPU, HNRNPUL1, HNRNPUL2, HP1BP3, HRNR, HSD17B10, HSDL2, HSP90AA1, HSP90AB1, HSPA1A, HSPA2, HSPA5, HSPA6, HSPA8, HSPA9, HSPB1, HSPD1, HSPE1, IARS1, IARS2, ICE1, ICE2, IDH2, IDH3A, IDH3B, IFI16, IGBP1, IGF2BP2, IGF2R, IK, ILF2, ILF3, ILKAP, IMMT, IMP4, INA, INCENP, ING3, ING4, ING5, INO80, INTS1, INTS11, INTS12, INTS13, INTS9, IPO4, IPO7, IQGAP1, IQGAP2, IQGAP3, IRF2BP1, IST1, ISY1, ITPR1, ITPR3, ITPRID2, ITSN2, IVD, JADE1, JMJD1C, JUN, JUNB, JUND, JUP, KANK2, KANSL1, KANSL3, KAT5, KAT6A, KAT7, KDM1A, KDM2A, KDM3B, KDM5A, KDM5B, KDM5C, KDM6A, KHDRBS1, KHSRP, KIAA1210, KIAA1217, KIAA1671, KIDINS220, KIF14, KIF18A, KIF18B, KIF20A, KIF20B, KIF22, KIF23, KIF2A, KIF2C, KIF4A, KIFC1, KIRREL1, KLF10, KLF16, KMT2A, KMT2D, KMT2E, KNL1, KNOP1, KPNA2, KPNA3, KPNB1, KRAS, KRI1, KRR1, KRT1, KRT10, KRT12, KRT13, KRT14, KRT15, KRT16, KRT17, KRT18, KRT19, KRT2, KRT20, KRT23, KRT24, KRT25, KRT28, KRT3, KRT31, KRT34, KRT35, KRT4, KRT5, KRT6A, KRT6B, KRT7, KRT71, KRT72, KRT73, KRT74, KRT75, KRT76, KRT77, KRT78, KRT79, KRT8, KRT80, KRT9, KTN1, L2HGDH, L3MBTL2, LAMTOR1, LAP3, LARP1, LARP7, LARS1, LARS2, LAS1L, LBR, LCN1, LDHA, LDHB, LEMD3, LEO1, LGALS1, LGALS7, LIAS, LIG3, LIMA1, LIMCH1, LIN54, LMNA, LMNB1, LMNB2, LMO7, LMTK2, LOC102724159, LONP1, LRPPRC, LRRC1, LRRC59, LRWD1, LSM14B, LTF, LUZP1, LYAR, LYZ, MACF1, MACROD1, MACROH2A1, MACROH2A2, MAD1L1, MAGEB2, MAGED1, MAGED2, MAGI1, MAGT1, MAK16, MAP1B, MAP4, MAP7D1, MAST1, MASTL, MATR3, MAVS, MBD2, MBD3, MBOAT7, MCAM, MCCC1, MCCC2, MCM10, MCM2, MCM3, MCM3AP, MCM4, MCM5, MCM6, MCM7, MCU, MDC1, MDH2, MDN1, ME2, MEAF6, MECOM, MECP2, MED1, MED12, MED15, MED16, MED23, MED26, MED6, MEN1, MEPCE, METAP1D, METTL17, MFAP1, MGA, MGME1, MIDEAS, MIOS, MIPEP, MIS18BP1, MISP, MKI67, MLF2, MLH1, MMUT, MOCS1, MORC2, MOV10, MPG, MPHOSPH10, MPHOSPH8, MPRIP, MPST, MRE11, MRM1, MRPL1, MRPL11, MRPL15, MRPL18, MRPL19, MRPL2, MRPL23, MRPL24, MRPL28, MRPL3, MRPL37, MRPL38, MRPL39, MRPL41, MRPL44, MRPL45, MRPS16, MRPS18B, MRPS2, MRPS22, MRPS23, MRPS27, MRPS28, MRPS31, MRPS35, MRPS5, MRPS6, MRPS7, MRPS9, MSH6, MTA1, MTA2, MTA3, MTCH2, MTDH, MTERF1, MTERF4, MTG1, MTG2, MTHFD1L, MTHFD2, MTIF2, MTNAP1, MTO1, MTPAP, MTREX, MTX3, MYBBP1A, MYEF2, MYG1, MYH10, MYH11, MYH14, MYH2, MYH4, MYH9, MYL6, MYLK, MYO18A, MYO18B, MYO19, MYO1B, MYO1C, MYO6, NAB2, NAGK, NAT10, NCAPG2, NCBP2, NCBP3, NCOA1, NCOA2, NCOA3, NCOA5, NCOA6, NCOR1, NCOR2, NDC1, NDUFA10, NDUFA2, NDUFA5, NDUFA6, NDUFA9, NDUFAB1, NDUFS1, NDUFS2, NDUFS3, NDUFV1, NDUFV2, NEFL, NEFM, NEK7, NEMF, NES, NEXN, NF2, NFAT5, NFIB, NFIX, NFRKB, NFS1, NFU1, NGDN, NHP2, NIFK, NIPBL, NIT2, NKRF, NKTR, NLN, NME4, NNT, NOA1, NOC2L, NOC3L, NOC4L, NOL10, NOL11, NOL6, NOL8, NOL9, NOLC1, NOM1, NONO, NOP10, NOP14, NOP2, NOP53, NOP56, NOP58, NOSIP, NPAT, NPEPPS, NPM1, NR2C2, NSA2, NSD1, NSD2, NSD3, NSUN2, NT5DC2, NUCLEOLIN, NUDT21, NUMA1, NUP107, NUP133, NUP153, NUP155, NUP160, NUP188, NUP205, NUP214, NUP35, NUP37, NUP42, NUP43, NUP50, NUP54, NUP58, NUP85, NUP88, NUP93, NUP98, NVL, NXF1, OAT, OGDH, OGDHL, OGT, ORC1, ORC6, OSBPL8, OSGEPL1, OTUB1, OXCT1, PA2G4, PABPC1, PABPC4, PAF1, PAK1IP1, PALB2, PALLD, PALM2AKAP2, PARD3, PARD6G, PARK7, PARL, PARP1, PARP2, PAXBP1, PBRM1, PC, PCBP1, PCBP2, PCBP4, PCCA, PCCB, PCF11, PCGF6, PCK2, PCNA, PDCD11, PDE12, PDHA1, PDHB, PDHX, PDK2, PDK3, PDLIM4, PDLIM5, PDLIM7, PDP1, PDP2, PDPR, PDS5A, PDS5B, PDZD11, PEAK1, PES1, PEX14, PFN1, PGAM5, PHB1, PHB2, PHC1, PHC3, PHF12, PHF14, PHF2, PHF20L1, PHF23, PHF3, PHF5A, PHF6, PHF8, PHGDH, PHIP, PHLDB1, PHLDB2, PHRF1, PIAS1, PIK3C2A, PINX1, PIP, PITRM1, PKM, PKP1, PKP2, PKP3, PKP4, PLEC, PLEKHA5, PLEKHG3, PLK1, PLRG1, PML, PMPCA, PMPCB, PMS1, PNN, PNO1, PNPLA6, PNPT1, POF1B, POGZ, POLD1, POLDIP2, POLDIP3, POLE, POLG, POLR1A, POLR1B, POLR1C, POLR1E, POLR1F, POLR1G, POLR2A, POLR2B, POLR2C, POLRMT, POM121, POM121C, POP1, POP4, POTEI, POTEJ, PPAN, PPHLN1, PPIE, PPIL1, PPIL2, PPL, PPM1G, PPOX, PPP1CA, PPP1CB, PPP1CC, PPP1R10, PPP1R12A, PPP1R18, PPP1R9A, PPP1R9B, PPP3CA, PPP4R3B, PRCC, PRDX1, PRDX2, PRDX5, PRKDC, PRKRA, PRMT2IP, PRORP, PRP4K, PRPF19, PRPF3, PRPF31, PRPF38A, PRPF4, PRPF40A, PRPF40B, PRPF6, PRPF8, PRPH, PRR11, PRR12, PRR14L, PRRC2A, PRRC2B, PRRC2C, PRSS1, PSIP1, PSMA1, PSMA5, PSMA7, PSMC1, PSMC2, PSMC3, PSMC4, PSMC5, PSMC6, PSMD1, PSMD14, PSMD2, PSMD3, PSME3, PSME3IP1, PSPC1, PTBP1, PTBP3, PTCD3, PTMS, PTPMT1, PTPN1, PTPN2, PTPRF, PUF60, PUM1, PUM3, PURA, PWP2, PYCR1, PYCR2, PYGB, PYGL, PYGM, QRICH1, QSER1, RAB11FIP5, RAB21, RAB35, RACGAP1, RACK1, RAD18, RAD50, RAI14, RALY, RAN, RANBP2, RANGAP1, RAP2C, RARS1, RARS2, RAVER1, RBBP5, RBBP6, RBBP8, RBFA, RBFOX2, RBL1, RBM10, RBM12, RBM12B, RBM14, RBM15, RBM17, RBM19, RBM22, RBM25, RBM27, RBM28, RBM34, RBM39, RBM4, RBM4B, RBM5, RBM6, RBMX, RBMX2, RBMXL1, RCC1, RCC1L, RCL1, RECQL, REPS1, RERE, REXO4, RFC1, RFC2, RFC3, RFC4, RFC5, RFX1, RFX7, RGPD5, RHOBTB3, RHOT2, RIF1, RING1, RIOX1, RLF, RMI1, RMND1, RMP64, RNF169, RNF2, RNF20, RNF216, RNGTT, RNMT, RNPC3, RNPS1, RP9, RPA1, RPF1, RPF2, RPL10, RPL10A, RPL11, RPL13, RPL14, RPL15, RPL18, RPL18A, RPL21, RPL22, RPL23, RPL23A, RPL24, RPL26, RPL26L1, RPL27, RPL27A, RPL28, RPL29, RPL3, RPL30, RPL31, RPL34, RPL35A, RPL36A, RPL36AL, RPL38, RPL39, RPL4, RPL5, RPL6, RPL7, RPL7A, RPL7L1, RPL8, RPL9, RPLP0, RPLP2, RPP30, RPP38, RPRD1B, RPRD2, RPS11, RPS14, RPS15A, RPS16, RPS19, RPS2, RPS23, RPS24, RPS26, RPS27, RPS27A, RPS27L, RPS3, RPS3A, RPS4X, RPS6, RPS6KA4, RPS8, RPS9, RPSA, RPUSD3, RRAS2, RRBP1, RREB1, RRM2, RRP12, RRP1B, RRP36, RRP7A, RRP8, RSAD1, RSBN1, RSBN1L, RSF1, RSL1D1, RTCB, RTRAF, RUNX1, RUVBL1, RUVBL2, S100A7, S100A8, S100A9, S100PBP, SACK1H, SAFB, SAFB2, SALL2, SAMD1, SAMM50, SAP130, SAP30BP, SARNP, SARS2, SART1, SART3, SAV1, SCAF1, SCAF11, SCAF4, SCFD1, SCRIB, SDE2, SDHA, SDHB, SDR9C7, SEC61A1, SEH1L, SEMG1, SEMG2, SENP1, SENP3, SEPTIN9, SERBP1, SERPINA12, SERPINB12, SERPINB3, SERPINB4, SERPINH1, SETD1A, SETD2, SETX, SF1, SF3A1, SF3A3, SF3B1, SF3B2, SF3B3, SF3B6, SFN, SFPQ, SFSWAP, SFXN1, SFXN2, SFXN3, SGO2, SGPL1, SH3BP4, SHMT2, SHROOM2, SHROOM3, SIN3A, SIPA1, SIPA1L1, SKP1, SKP2, SLC25A1, SLC25A10, SLC25A11, SLC25A12, SLC25A13, SLC25A15, SLC25A16, SLC25A22, SLC25A24, SLC25A3, SLC25A32, SLC25A4, SLC25A5, SLC25A6, SLC30A6, SLC35B2, SLC3A2, SLF2, SLTM, SLU7, SLX4, SLX9, SMARCA1, SMARCA2, SMARCA4, SMARCA5, SMARCB1, SMARCC1, SMARCC2, SMARCD1, SMARCD2, SMARCD3, SMARCE1, SMC1A, SMC1B, SMC2, SMC3, SMC5, SMC6, SMCHD1, SMN1, SMPD4, SMTN, SMU1, SND1, SNIP1, SNRNP200, SNRNP40, SNRNP48, SNRNP70, SNRPA, SNRPA1, SNRPB, SNRPB2, SNRPD1, SNRPD2, SNRPD3, SNRPE, SNRPG, SNTB2, SNU13, SNW1, SON, SPATA2, SPATA20, SPECC1L, SPEG, SPEN, SPG7, SPTAN1, SPTB, SPTBN1, SPTBN2, SPTY2D1, SRBD1, SRC, SRCAP, SRFBP1, SRRM1, SRRM2, SRRT, SRSF1, SRSF11, SRSF3, SRSF6, SRSF7, SSR3, SSRP1, STAG1, STAG2, STAU1, STAU2, STEAP3, STEEP1, STIM1, STK3, STOM, STOML2, STRBP, STRN, SUCLA2, SUCLG1, SUCLG2, SUDS3, SUGP2, SUMO2, SUMO4, SUN1, SUN2, SUPT16H, SUPT20H, SUPV3L1, SURF6, SUV39H1, SUZ12, SVIL, SYMPK, SYNCRIP, SYNE2, SYNPO, SYNRG, SYTL4, TACO1, TAF1, TAF10, TAF15, TAF2, TAF3, TAF4, TAF4B, TAF5, TAF6, TAF9, TAF9B, TALDO1, TAMM41, TARDBP, TARS2, TASOR, TASOR2, TBL1X, TBL1XR1, TBL2, TBL3, TBX18, TCERG1, TCF12, TCF20, TCOF1, TCP1, TEAD1, TEAD4, TECR, TEFM, TENT2, TENT4B, TEX10, TFB2M, TFIP11, TGM1, TGM3, THAP11, THNSL1, THOC2, THOC6, THRAP3, TIAL1, TIMM21, TIMM23, TIMM29, TIMM44, TIMM50, TJP1, TJP2, TLN1, TMEM11, TMEM209, TMEM43, TMLHE, TMOD3, TMPO, TNFAIP1, TNPO1, TNRC18, TNRC6A, TNRC6B, TNS1, TOE1, TOMM40, TONSL, TOP1, TOP1MT, TOP2A, TOP2B, TOP3A, TOPBP1, TOR1AIP1, TOX4, TP53BP1, TP53BP2, TPM1, TPM2, TPM3, TPM4, TPR, TPX2, TRA2A, TRA2B, TRAIP, TRAP1, TRERF1, TRIM24, TRIM25, TRIM28, TRIM33, TRIP12, TRIP6, TRIT1, TRMT10C, TRPS1, TRRAP, TRUB2, TSEN34, TSFM, TSPYL2, TST, TTF1, TUBA1B, TUBA1C, TUBA3C, TUBA4A, TUBA8, TUBB, TUBB1, TUBB2A, TUBB2B, TUBB3, TUBB4A, TUBB4B, TUBB6, TUFM, TWF1, TWNK, U2AF1, U2AF2, U2SURP, UBA1, UBA52, UBAP2L, UBN1, UBN2, UBR5, UHRF1, UIMC1, UMPS, UPF1, UQCRC1, UQCRC2, UQCRFS1, URB1, URB2, USP1, USP10, USP11, USP13, USP36, USP42, USP48, USP5, USP54, USP7, USPL1, UTP11, UTP14A, UTP18, UTP20, UTP23, UTP25, UTP3, UTP6, UTRN, VAPA, VAPB, VARS1, VARS2, VCL, VCP, VDAC1, VDAC2, VDAC3, VIM, VIRMA, VPS4A, VRK2, VRK3, VWA8, WBP11, WDHD1, WDR1, WDR18, WDR3, WDR33, WDR36, WDR46, WDR5, WDR70, WDR74, WDR82, WDR83, WDR89, WIZ, WRNIP1, XAB2, XPC, XPNPEP3, XPO1, XRCC1, XRCC5, XRCC6, XRN2, YAP1, YARS2, YEATS2, YES1, YLPM1, YME1L1, YTHDC1, YWHAB, YWHAE, YWHAG, YWHAH, YWHAQ, YWHAZ, YY1AP1, ZBTB11, ZBTB20, ZBTB21, ZC3H11A, ZC3H11B, ZC3H14, ZC3H18, ZC3H4, ZC3H8, ZC3HAV1, ZC3HAV1L, ZCCHC3, ZCCHC8, ZDBF2, ZFP91, ZFR, ZGRF1, ZMAT2, ZMYM2, ZMYM3, ZMYM4, ZMYND8, ZNF106, ZNF148, ZNF185, ZNF200, ZNF280C, ZNF280D, ZNF281, ZNF292, ZNF318, ZNF326, ZNF362, ZNF384, ZNF462, ZNF512, ZNF516, ZNF532, ZNF592, ZNF597, ZNF608, ZNF609, ZNF638, ZNF644, ZNF687, ZSCAN25

Column: media-7.xlsx-RepairOME-DNA2; media-8.xlsx-RepairOME-DNA2
Genes (233): ABRAXAS1, ALKBH2, ALKBH3, APEX1, APEX2, APLF, APTX, ATM, ATR, ATRIP, AURKB, BABAM1, BABAM2, BAP1, BARD1, BLM, BRCA1, BRCA2, BRCC3, BRIP1, BUB1, CCNH, CDK12, CDK7, CENPE, CENPS, CENPX, CETN2, CHAF1A, CHEK1, CHEK2, CLK2, CRIP1, CUL4A, CUL4B, CYREN, DCLRE1A, DCLRE1B, DCLRE1C, DDB1, DDB2, DMC1, DNTT, DUT, EME1, EME2, ENDOV, ERCC1, ERCC2, ERCC3, ERCC4, ERCC5, ERCC6, ERCC8, EXO1, FAAP100, FAAP20, FAAP24, FAN1, FANCA, FANCB, FANCC, FANCD2, FANCE, FANCF, FANCG, FANCI, FANCL, FANCM, FEN1, GEN1, GTF2H1, GTF2H2, GTF2H3, GTF2H4, GTF2H5, H2AX, HELQ, HES1, HLTF, HMGB1, HUS1, KMT2C, KNTC1, LIG1, LIG3, LIG4, MAD2L2, MBD4, MCM2, MCM3, MCM4, MCM5, MCM6, MCM7, MDC1, MGMT, MLH1, MLH3, MMS19, MNAT1, MPG, MPLKIP, MRE11, MSH2, MSH3, MSH4, MSH5, MSH6, MUS81, MUTYH, NABP2, NBN, NEIL1, NEIL2, NEIL3, NHEJ1, NTHL1, NUDT1, OGG1, PALB2, PARP1, PARP2, PAXIP1, PAXX, PCNA, PER1, PMS1, PMS2, PNKP, POLA1, POLA2, POLB, POLD1, POLD2, POLD3, POLD4, POLE, POLE2, POLE3, POLE4, POLG, POLH, POLI, POLK, POLL, POLM, POLN, POLQ, PRIM1, PRIM2, PRKDC, PRPF19, RAD1, RAD17, RAD18, RAD23A, RAD23B, RAD50, RAD51, RAD51B, RAD51C, RAD51D, RAD52, RAD54B, RAD54L, RAD9A, RBBP8, RDM1, RECQL, RECQL4, RECQL5, REV1, REV3L, RFC1, RFC2, RFC3, RFC4, RFC5, RIF1, RNASEH1, RNASEH2A, RNASEH2B, RNASEH2C, RNF168, RNF4, RNF8, RPA1, RPA2, RPA3, RPA4, RRM2B, SETMAR, SHPRH, SLX1A, SLX1B, SLX4, SMUG1, SPO11, SPRTN, SSBP1, TDG, TDP1, TDP2, TOP3A, TOP3B, TOPBP1, TP53, TP53BP1, TREX1, TREX2, TTK, UBE2A, UBE2B, UBE2N, UBE2T, UBE2V2, UIMC1, UNG, USP1, UVSSA, WDR48, WRN, XAB2, XPA, XPC, XRCC1, XRCC2, XRCC3, XRCC4, XRCC5, XRCC6, ZW10

Column: media-7.xlsx-REP-DNA2
Genes (35): FEN1, LIG1, MCM2, MCM3, MCM4, MCM5, MCM6, MCM7, PCNA, POLA1, POLA2, POLD1, POLD2, POLD3, POLD4, POLE, POLE2, POLE3, POLE4, PRIM1, PRIM2, RFC1, RFC2, RFC3, RFC4, RFC5, RNASEH1, RNASEH2A, RNASEH2B, RNASEH2C, RPA1, RPA2, RPA3, RPA4, SSBP1

Column: media-7.xlsx-BER-APEX1
Genes (31): APEX2, APTX, FEN1, LIG1, LIG3, MBD4, MPG, MUTYH, NEIL1, NEIL2, NEIL3, NTHL1, OGG1, PARP1, PARP2, PCNA, PNKP, POLB, POLD1, POLE, POLG, POLL, RFC1, RFC2, RFC3, RFC4, RFC5, SMUG1, TDG, UNG, XRCC1

Column: media-7.xlsx-NER-CCNH
Genes (40): CDK12, CDK7, CETN2, CUL4A, CUL4B, DDB1, DDB2, ERCC1, ERCC2, ERCC3, ERCC4, ERCC5, ERCC6, ERCC8, GTF2H1, GTF2H2, GTF2H3, GTF2H4, GTF2H5, LIG1, MMS19, MNAT1, PCNA, POLD1, POLE, RAD23A, RAD23B, RFC1, RFC2, RFC3, RFC4, RFC5, RPA1, RPA2, RPA3, RPA4, UVSSA, XAB2, XPA, XPC

Column: media-7.xlsx-MMR-LIG1; media-8.xlsx-MMR-LIG1
Genes (22): EXO1, MLH1, MLH3, MSH2, MSH3, MSH4, MSH5, MSH6, PCNA, PMS1, PMS2, POLD1, RFC1, RFC2, RFC3, RFC4, RFC5, RPA1, RPA2, RPA3, RPA4, SSBP1

Column: media-7.xlsx-HRR-ABRAXAS1
Genes (58): ATM, BABAM1, BABAM2, BARD1, BLM, BRCA1, BRCA2, BRCC3, BRIP1, CHEK2, DMC1, DNA2, EME1, EME2, GEN1, HUS1, MDC1, MRE11, MUS81, NBN, PALB2, POLD1, POLQ, RAD1, RAD17, RAD50, RAD51, RAD51B, RAD51C, RAD51D, RAD52, RAD54B, RAD54L, RAD9A, RBBP8, RDM1, RECQL, RECQL4, RECQL5, RNF168, RNF4, RNF8, RPA1, RPA2, RPA3, RPA4, SLX1A, SLX1B, SSBP1, TOP3A, TOP3B, TOPBP1, UBE2N, UBE2V2, UIMC1, WRN, XRCC2, XRCC3

Column: media-7.xlsx-NHEJ-APLF
Genes (27): ATM, CHEK2, CYREN, DCLRE1C, DNTT, HUS1, LIG4, MDC1, NHEJ1, PAXX, POLL, POLM, POLQ, PRKDC, RAD1, RAD17, RAD9A, RIF1, RNF168, RNF4, RNF8, TP53BP1, UBE2N, UBE2V2, XRCC4, XRCC5, XRCC6

Column: media-7.xlsx-FAN-ATR
Genes (40): ATRIP, BLM, BRCA1, BRCA2, BRIP1, CENPS, CENPX, CHEK1, DCLRE1A, DCLRE1B, EME1, EME2, ERCC1, ERCC4, FAAP100, FAAP20, FAAP24, FAN1, FANCA, FANCB, FANCC, FANCD2, FANCE, FANCF, FANCG, FANCI, FANCL, FANCM, HELQ, HES1, MUS81, PALB2, POLN, PRPF19, RAD51C, RECQL5, SLX4, UBE2T, USP1, WDR48

Column: media-7.xlsx-TLS-POLN
Genes (9): MAD2L2, POLH, POLI, POLK, POLM, RAD18, REV1, REV3L, UBE2B

Column: media-7.xlsx-DDA-AURKB
Genes (32): BAP1, BUB1, CENPE, CHAF1A, CLK2, CRIP1, DUT, ENDOV, H2AX, HELQ, HLTF, HMGB1, KMT2C, KNTC1, MPLKIP, NABP2, NUDT1, PAXIP1, PER1, RRM2B, SETMAR, SHPRH, SPO11, SPRTN, TDP1, TDP2, TP53, TREX1, TREX2, TTK, UBE2A, ZW10
